Paper: PMC11726666
Source: Rummagene, which extracts columns of genes from supplementary tables. Genes are given as human symbols even where the study used another organism, and not in the table's order.

Column: jp4c06537_si_001.pdf-12-C2
Genes (5): C5 C4A C3 C7 C9
